Paper: PMC13796137
Gene lists read by software from the paper's tables and supplementary files (Rummagene). Names were converted to human gene symbols, whatever the organism studied; row order is not kept.

Column: v1.xml-Table_4-; Table_1.xlsx-TableS26_claim_ledger-Supplementary_Table_S26_Claim_ledger
Genes (8): C4A C9 C7 C6 C12orf57 C5 C3 C2
